Paper: PMC13658810
Gene lists read by software from the paper's tables and supplementary files (Rummagene). Names were converted to human gene symbols, whatever the organism studied; row order is not kept.

Column: 41467_2026_77565_MOESM1_ESM.pdf-18-FOXG1
Genes (12): BCL11B, CASZ1, EYA2, HLX, LIN28B, NEUROD1, POU4F1, RREB1, RXRG, SMYD3, TAL2, TBR1

Column: 41467_2026_77565_MOESM7_ESM.xlsx-ATF4-ATF4_signature
Genes (267): AARS1, ABCC4, ABRAXAS1, ACOT2, ADM2, ADORA2B, AGAP1, AKNA, ALDH18A1, ALDH1L2, ALDH2, ALOXE3, ANGPTL3, ANGPTL4, ANGPTL6, ANP32B, AP3S2, APOE, AR, ARHGAP9, ARHGDIA, ARHGEF2, ARL14EP, ASB1, ASCC2, ASNS, ATAD2, ATF3, ATF5, ATF6, ATG10, ATG3, ATG5, ATG7, ATOH8, ATP6V1E2, BBC3, BBS10, BCAT1, BCAT2, BECN1, BGLAP, BLTP3A, BMAL1, BRF2, BTF3L4, CA9, CARS1, CBX4, CCDC186, CCDC9, CD74, CDCP1, CDH24, CDSN, CEBPB, CEBPD, CEBPG, CHAC1, CILK1, CLCN3, CLTCL1, CMSS1, CNPPD1, CRISPLD2, CSTF2T, CTCF, CXADR, CYB5R1, CYBA, DDIT3, DDIT4, DDR2, DDX19B, DNAJA3, DNAJB1, DNAJB5, DPF2, DPYSL2, DUSP1, DUSP6, DYSF, EEIG1, EIF1, EIF2S2, EIF2S3, EIF3C, EIF4EBP1, EMILIN1, EPO, EPRS1, ERLIN1, ERO1A, ERVFRD-1, EVI2A, FADS3, FARSB, FGF19, FGF21, FMNL1, FUT1, G0S2, GADD45A, GARS1, GDF15, GEMIN7, GFPT1, GHITM, GNPNAT1, GOT1, GPAT3, GPT2, GTPBP2, HARS1, HAS2, HDAC1, HDAC8, HERPUD1, HFE, HSPA5, HSPA9, HYOU1, IARS1, IFT172, IHH, IL2, INHBE, INPP5B, ISL2, JAG1, JDP2, KCTD14, KDM6B, KDM7A, KLF9, KNL1, KRTCAP2, LAMP3, LARP1, LARS1, LARS2, LECT2, LEPROTL1, LGALS3, LMO4, LONP1, LURAP1L, LZTFL1, MAP1LC3B, MARS1, MCL1, MKNK2, MKX, MLPH, MOCS3, MTA1, MTHFD1L, MTHFD2, MTM1, NARS1, NCOA7, NFE2L1, NFE2L2, NFIL3, NFU1, NLRP1, NNMT, NRIP2, NUPR1, OTUB2, PACSIN2, PAQR3, PCK2, PHGDH, PHYHD1, PLEKHH3, PLIN2, PMAIP1, PNLIP, PNRC2, PPARG, PPP1R15A, PPP1R15B, PRDM15, PRICKLE1, PSAT1, PSEN1, PTGS2, PTN, RACK1, RGMB, RHBDD1, RHBDD2, RHOQ, RND3, RUNX2, S100A6, S100PBP, SARS1, SESN2, SETD5, SETX, SH2B3, SHMT2, SIAH1, SLC1A5, SLC20A1, SLC38A1, SLC38A2, SLC3A2, SLC7A1, SLC7A11, SLC7A5, SNAI2, SNAI3, SNCG, SQSTM1, SREBF1, SREBF2, SS18L2, STC2, STEAP1, STK40, STOX1, TAB2, TAF15, TARS1, TBL1X, TBPL1, TES, TIPIN, TLR2, TMEM11, TMEM268, TMEM9, TNFAIP6, TNFSF11, TP53BP2, TRIB3, TSC22D3, TSEN15, TSPYL4, TUFT1, TXNDC12, TXNL4B, TXNRD1, UBE2G2, ULBP1, VARS1, VEGFA, VLDLR, WARS1, WDR25, WDR36, WIPI1, XBP1, XPOT, YARS1, YPEL5, ZBTB18, ZBTB38, ZC3HAV1, ZFP69B, ZNF268, ZNF419, ZNF598, ZNF682

Column: 41467_2026_77565_MOESM8_ESM.xlsx-Feuil1-Protein
Genes (577): ABCA5, ABCC9, ABCE1, ABHD17B, ABHD6, ACSL4, ACTR6, AGO1, AGO2, AGO3, AHCYL1, AKAP12, ALDOC, ALG2, AMBRA1, AMZ2, ANKRD52, ANLN, ANO6, ANO8, ANXA3, AP4E1, AP4M1, APOM, ARF4, ARFGAP3, ARFGEF1, ARHGEF28, ARMCX2, ARMCX3, ARMH3, ASPM, ASTN2, ATF6, ATP10B, ATP13A3, AUH, AURKA, AURKB, B2M, B4GALT4, BACH1, BBX, BCAT1, BCL10, BET1, BIN1, BIRC5, BMP2K, BNIP3L, BRAF, BRAT1, BRD10, BRWD1, BUB1B, C11orf98, C15orf40, C19orf25, C9orf78, CA4, CACNA1E, CALR, CAMKV, CAMSAP3, CANX, CAPN15, CAPRIN1, CARD19, CARHSP1, CCDC124, CCNA2, CCNB1, CCND3, CCNT1, CD9, CDC20, CDC42EP4, CDC42SE1, CDCA7L, CDCA8, CDK1, CDK6, CEBPB, CECR2, CENPF, CEP152, CEP170, CFAP36, CFAP43, CFAP58, CHKA, CHML, CHMP1B, CKAP2, CKS1B, CKS2, CLGN, CLK1, CLK2, CLU, CNRIP1, CNST, COA5, COASY, COG3, COL11A1, COL6A1, COMT, COPS7B, CORO1A, CPN2, CPOX, CRABP2, CREBBP, CRELD2, CROT, CSDE1, CSRP2, CTAG2, CTNNA1, CTNNA2, CUEDC2, CXADR, CYP20A1, DACH1, DCAF4, DCAF6, DDX23, DHFR, DHPS, DHRS7, DHRS7B, DLG4, DLGAP4, DLGAP5, DLL3, DMAC2, DNAH10, DNAH2, DNAJB11, DNAJC1, DNAJC10, DNAJC3, DOCK8, DPAGT1, DPH7, DTL, DYNC2I2, DYNLT3, DYRK1A, ECEL1, EDEM3, EDF1, EFNA5, EIF4EBP1, EIF4EBP2, ELOVL5, ELP6, ENTR1, EPB41L5, EPN2, EPPK1, ERAP1, ERLEC1, EVC2, EXOC8, EXT2, F13A1, F2, F5, FAAP100, FAM32A, FAM3C, FANCD2, FAR1, FASN, FBLN1, FBXL20, FCHO2, FHIP2A, FLCN, FN1, FNDC3B, FOXJ3, FRY, FYCO1, FYN, GABARAPL2, GALK2, GALNT7, GBP1, GDAP1, GFPT1, GLG1, GLUL, GM2A, GMNN, GMPPA, GMPPB, GNE, GNS, GON4L, GPC2, GPCPD1, GPT2, GPX3, GRIK2, GSTA4, GTF2F2, GUCA1A, HDAC7, HEATR3, HECTD1, HECTD4, HELLS, HEMK2, HEXIM1, HIF1AN, HMGB2, HMGCR, HMGCS1, HMMR, HSDL1, HSP90B1, HSPA13, HSPA5, HYOU1, IDE, IER3IP1, IFNGR1, IGF2BP3, IGSF3, IMPG2, INCENP, INHBE, ISYNA1, ITGA4, ITGA6, ITGB1, ITGB5, ITPK1, IVNS1ABP, JSRP1, KANSL2, KAT2A, KDM8, KIAA1143, KIDINS220, KIF20A, KIF20B, KIFC1, KLHL15, KRR1, LAMA4, LAMP1, LAP3, LCLAT1, LDAH, LMAN2, LPCAT4, LRCH2, LRPAP1, LRRC7, LTV1, LZTFL1, MAD2L1BP, MAFF, MAGEA3, MAGEB1, MAGED1, MAGI1, MAN1B1, MANEA, MANF, MAP1A, MAX, MBNL1, MEX3A, MIF4GD, MIS18A, MMAA, MPP7, MRNIP, MRTFA, MSMO1, MT-CO2, MT-ND5, MTARC1, MTIF3, MVB12A, MYC, MYDGF, MYH11, MYH7, MYO16, NAGK, NCKIPSD, NDFIP1, NDN, NDUFAF8, NECAP2, NEFL, NEFM, NEK7, NELL2, NEU1, NFIB, NHERF1, NHSL1, NPC2, NPRL3, NRAS, NTM, NUCB2, NUF2, NUMBL, NUP210, NUSAP1, OCRL, ODC1, OIP5, OS9, OSBPL8, P4HB, PABPC1, PAIP2, PALS1, PARP4, PARVB, PCLAF, PDAP1, PDC, PDCD2, PDE4D, PDE6A, PDF, PDIA3, PDIA4, PDIA5, PDIA6, PDK1, PDLIM4, PDLIM5, PEG10, PEX11B, PGM3, PHF2, PIGA, PINX1, PLA2G6, PLCB3, PLG, PLIN3, PLK1, PLOD3, PLXNA1, POGLUT1, POGLUT3, POLR1H, POLR3F, POMGNT2, POMP, PON2, POU2F1, PPIB, PPRC1, PRKAB1, PRORP, PROSER2, PRPF18, PRR11, PRRC2B, PSAT1, PTBP2, PTBP3, PTGFRN, PTGR1, PTOV1, PTP4A1, PTP4A2, PWP1, PXDNL, RAB12, RAB5A, RAB5B, RABEP2, RABL6, RAD17, RAD18, RAD54L, RAD9A, RAF1, RAP2C, RASAL3, RASGRP4, RAVER2, RBBP9, RBIS, RBM4B, RBP3, RCHY1, REC8, REV1, RFXANK, RHOG, RIC8B, RNF13, RNF130, RNF14, RNF149, RNF181, RNF25, RPL13A, RPL18, RPL22L1, RPL29, RPL35, RPL7, RPS6KA3, RPS6KA5, RUSF1, SAG, SAMD1, SAMD4B, SAR1A, SASS6, SBSN, SCAF11, SCAMP2, SCARF2, SCFD1, SCNM1, SCOC, SDCBP, SDF2L1, SDHAF2, SEC11C, SEC24D, SEC63, SEL1L, SELENOS, SERF2, SERPINF1, SESN2, SGCD, SGPL1, SHOC2, SHQ1, SIK3, SIL1, SIPA1, SKP2, SLAIN2, SLC1A4, SLC20A2, SLC25A24, SLC38A2, SLC39A14, SLC7A1, SLC9A6, SMAD2, SNX3, SNX9, SORT1, SOX13, SPART, SPAST, SPC24, SPECC1L, SQSTM1, SRPRA, SRPRB, SRXN1, SSNA1, SSR1, SSR3, SSR4, STAG1, STEAP3, STK25, STK3, STK33, STK39, STK4, STT3B, STX5, SUCLG2, SUPT20H, SURF4, SV2A, SYNJ2BP, SYNM, TAB2, TACC3, TACO1, TAGLN, TAOK2, TAPT1, TBL1XR1, TCAF1, TCTN3, TDRP, TEAD4, TENM3, TEPSIN, TERF2IP, TES, TET2, TGM2, THAP4, TIMM8B, TK1, TLE5, TM9SF1, TM9SF2, TMC2, TMED10, TMED2, TMED5, TMED7, TMED9, TMEM109, TMEM132A, TMEM59, TMOD2, TPX2, TRAFD1, TRAM1, TSPYL1, TSR3, TTC3, TTC9, TTI2, TTK, TUBB2A, TUBGCP5, TXLNA, TXNDC9, TXNIP, TYMS, UBAP1, UBAP2, UBE2C, UBE2S, UBE2T, UBE3C, UBN2, UBR3, UEVLD, UFM1, UGDH, UGGT1, UNC119, UQCC6, USP9Y, UXS1, VAT1L, VLDLR, VMA21, VPS37B, VTI1A, WARS1, WASHC4, WASHC5, WBP2, WDR45B, ZBTB33, ZBTB7A, ZC2HC1A, ZCRB1, ZER1, ZFAND2B, ZFAND5, ZFYVE9, ZNF507, ZNF696, ZNF800

Column: 41467_2026_77565_MOESM9_ESM.xlsx-Feuil1-Protein
Genes (271): ABCC12, ABHD6, ACAP3, ACP2, ACTR6, ALG6, ANXA3, AP4E1, ARHGAP31, ARHGEF18, ARL5B, ARMC10, ARMH3, ASAP1, ASMT, ASTN2, ATAD5, ATF6, ATG9A, ATP10B, B2M, B3GALNT2, BCKDHB, BCL10, BCL7B, BECN1, BET1L, BICD1, BLTP1, BLTP2, BOD1, BRCA1, BRCA2, BRD10, BRD9, BRWD1, C15orf40, C1QL3, CAMTA2, CAPN15, CCDC117, CDC42, CDCA2, CDCA5, CDCA7L, CDK16, CDKN3, CEBPB, CENPU, CEP85, CFAP210, CFAP74, CHCHD5, CLK1, CLK2, CLSTN3, CPN2, CRBN, CRTC2, CSNK2A1, CTAG2, CTNNA2, CUEDC1, CUEDC2, CWF19L2, DDX19B, DFFB, DHX35, DLG4, DMAC2L, DNAH2, DNAJC5, DPH7, DYNC2I2, EDEM3, EFNA5, ELOVL5, ELP6, ENTR1, EVC2, EVL, FAM32A, FBLN1, FBXO28, FHL2, FIZ1, FLCN, GCC1, GCSH, GLT8D1, GNGT1, GOLT1B, GTF2IRD1, HAUS8, HECTD4, HEMK2, HOOK2, ICMT, ID1, IGSF11, IMPG2, ISY1, ITFG2, ITM2B, ITPR2, JADE3, JUN, KAT14, KDM8, KIAA1143, KLHDC2, KRT23, L3MBTL2, LAPTM4B, LBH, LPCAT4, LYRM4, MAGEB1, MAP3K2, MAP4K3, MARCHF6, MBD1, MLX, MRFAP1, MRPS17, MRTFA, MSRA, MT-CO2, MTARC1, MTCL1, MTF2, MTMR8, MTNAP1, MTRF1, MTRF1L, MTUS2, MXRA5, MYH11, MYH7, MYO16, NDN, NDUFAF8, NOL12, NPRL3, NUF2, ODAD4, OSTF1, PALS1, PCDH15, PCLAF, PHF1, PHF2, PHYKPL, PIAS2, PIKFYVE, PITX1, PKMYT1, PLA2G6, PLEKHA7, PNISR, POLR3G, POP4, PPRC1, PPTC7, PRAF2, PRKRIP1, PROSER1, PTP4A2, PTPN12, PUSL1, PXDNL, QSER1, RAD17, RAD51AP1, RAF1, RAPGEF1, RASAL1, RASAL3, RASGRP4, RBIS, RBP3, REV1, RFXANK, RIC8B, RNF41, RNPC3, RPL22, RPP21, RPS6KB2, RPSA, RSL1D1, RWDD1, S100A11, SAV1, SBSN, SC5D, SCAMP4, SCAND3, SCAPER, SCOC, SERPINF1, SHANK2, SHCBP1, SHTN1, SIGMAR1, SKA2, SLC20A2, SLC25A16, SLC38A2, SLC7A6OS, SLC9A6, SMARCA2, SMARCAL1, SMCR8, SOX13, SOX5, SP140L, SPATS2, SPECC1L, SPON1, SREK1IP1, SRGAP3, SRSF8, SS18, ST6GALNAC3, STAT5B, SUPT20H, SYNM, TAGLN, TAOK2, TCTN3, TEAD4, TENM2, TENM3, TET2, TFPI2, TGM2, TIMP3, TMC2, TMEM106B, TNRC6A, TRAFD1, TRIM3, TRIP4, TRMT10A, TSKU, TTC38, TTC9, TTI2, TUBGCP5, TXNIP, TYW5, UBE2Q1, UBN1, UBR3, UEVLD, URGCP, USH1G, USP4, USP9Y, VMA21, VTI1A, WASHC2C, WNK3, ZDHHC20, ZER1, ZFAND2B, ZFYVE9, ZNF219, ZNF696, ZYX
